Gene lists read by software from the paper's tables and supplementary files (Rummagene). Names were converted to human gene symbols, whatever the organism studied; row order is not kept.

Genes (28): AKT1 ARID1A BRCA1 BRCA2 CCND1 CCNE1 CDH1 CREBBP EMSY ESR1 FGF19 FGF3 FGF4 FGFR1 FGFR2 GATA3 KIT MAP2K4 MAP3K1 MYC NFKBIA NSD3 PIK3CA PTEN RAD21 TP53 ZNF217 ZNF703
Column: oyad025_suppl_supplementary_tables.docx-2-Gene
Caption: based on their PD-L1 expression. Patients were of similar median age and genetic ancestry (**Supplementary Table S1**)  Click here for additional data file

Paper: PMC10078903
